Source: Rummagene, which extracts columns of genes from supplementary tables. Genes are given as human symbols even where the study used another organism, and not in the table's order.

Genes (9): EPHB2, TRIM46, FBP1, PDLIM1, ST6GALNAC1, PRRG1, PPP2R3A, NLRC3, C4BPA
Column: srep36677.nxml--Symbol
Caption: and EEC associated with EC-specific survival in EEC patients at a P-value < 0.005 (**Table 2**)  Genes included in 9-gene signature predictive of endometrial cancer specific survivalPRRG1C4BPAPDLIM1FBP1PPP2R3ANLRC3TRIM46ST6GALNAC1EPHB2

Paper: PMC5103206
